Source: Rummagene, which extracts columns of genes from supplementary tables. Genes are given as human symbols even where the study used another organism, and not in the table's order.

Genes (8): CCDC18, DIPK1A, DR1, EVI5, GFI1, MTF2, RPL5, TMED5
Column: 13104_2014_Article_3068.pdf-2-NAME

Paper: PMC4143550
